Paper: PMC11851144
Gene lists read by software from the paper's tables and supplementary files (Rummagene). Names were converted to human gene symbols, whatever the organism studied; row order is not kept.

Column: ALZ-21-e14486-s001.docx-0-GeneName
Genes (9): DOCK3, GNAI2, KALRN, LENG1, NRCAM, PCSK5, PDE4D, SSPN, TUBB4B
